Source: Rummagene, which extracts columns of genes from supplementary tables. Genes are given as human symbols even where the study used another organism, and not in the table's order.

Genes (6): CYP2C9 CYP3A5 CYP2B6 CYP2C19 CYP1A2 CYP2D6
Column: fphar-14-1130100.nxml--Isoenzyme
Caption: phenotyped. The distribution of the predicted phenotype based on the genotype is presented in **Table 1**  CYP predicted phenotype based on the identified alleles in patients with simultaneous genotyping and phenotypingCYP1A2GenotypeCYP2B6CYP2C9CYP2C19CYP2D6CYP3A5

Paper: PMC10022732
